Paper: PMC5603487
Gene lists read by software from the paper's tables and supplementary files (Rummagene). Names were converted to human gene symbols, whatever the organism studied; row order is not kept.

Column: WJG-23-6212.nxml--Factor
Caption: studying the follow-up time in relation to the tertile levels of these factors (Table **5**)  Inflammatory factors not associated with colorectal cancer specific or total mortalityCCL27CXCL2CXCL5CXCL6CXCL9CXCL11CXCL12GM-CSFIL-6IL-16MIF
Genes (12): CCL21 CCL17 CCL7 CCL23 CCL13 CCL25 CCL22 CCL11 CCL2 CCL26 CCL19 CCL8

Column: WJG-23-6212.nxml--Factor_1
Genes (9): CXCL11 CXCL2 CXCL12 CCL27 MIF IL6 CXCL9 CXCL6 CXCL5
